Paper: PMC11465949
Source: Rummagene, which extracts columns of genes from supplementary tables. Genes are given as human symbols even where the study used another organism, and not in the table's order.

Column: 12957_2024_Article_3553.nxml-Table_1-Gene
Genes (20): NF1 STK11 CDH1 MUTYH MSH6 TP53 ATM MAP3K1 TGFB1 BRCA2 CHEK2 PTEN RECQL BRCA1 TOX3 NBN PALB2 BRIP1 LSP1 FGFR2
